Paper: PMC11391607
Gene lists read by software from the paper's tables and supplementary files (Rummagene). Names were converted to human gene symbols, whatever the organism studied; row order is not kept.

Column: 12920_2024_Article_2005.nxml-Table_2-Gene; 12920_2024_2005_MOESM1_ESM.pdf-1-Gene
Genes (12): GALNT3, MAGEC1, FANCB, ZNF185, UPF3A, CHTF18, SCML2, OPHN1, DNAH12, ZMYM3, RBMXL3, DDB1

Column: 12920_2024_2005_MOESM1_ESM.pdf-0-Gene
Genes (17): WNK3, ACTRT1, CFAP54, ADAD2, DNAH17, MSH4, BCORL1, DNAH7, CFAP47, SLC9C1, TTC21A, DNAH6, TDRD9, AR, DNAH9, FSIP2, DNAH8
